Paper: PMC11767899
Source: Rummagene, which extracts columns of genes from supplementary tables. Genes are given as human symbols even where the study used another organism, and not in the table's order.

Column: molecules-30-00277.nxml-Table_3-Number
Genes (7): BAG6 C6orf47 CLIC1 PRB3 WHR1 MSH5 GPANK1

Column: molecules-30-00277.nxml-Table_3-Group1; molecules-30-00277.nxml-Table_3-Group6
Genes (5): C3 C5 C4A C2 C6
